Gene lists read by software from the paper's tables and supplementary files (Rummagene). Names were converted to human gene symbols, whatever the organism studied; row order is not kept.

Genes (7): SHANK1, SHANK2, TH, SYP, MAP2, SHANK3, SLC17A7
Column: 12915_2023_1712_MOESM13_ESM.docx-1-Primary_antibody
Caption: A detailed analysis of SHANK2 puncta in the neuropil was performed in **1**  Additional file 13: Table S1. Analyzed regions (SHANK2) in human and mouse brains. Table S2. Primary antibodies used for IF staining and western blots. Table S3. Secondary antibodies used for IF staining (not STED) and western blots

Paper: PMC10641957
